Gene lists read by software from the paper's tables and supplementary files (Rummagene). Names were converted to human gene symbols, whatever the organism studied; row order is not kept.

Genes (10): MT-ATP6 MT-ATP8 MT-CYB MT-ND1 MT-ND2 MT-ND3 MT-ND4 MT-ND4L MT-ND5 MT-ND6
Column: v1.xml-Table_3-Unnamed_0

Paper: PMC3040952
